Paper: PMC5940770 (part 40 of 49)
Gene lists read by software from the paper's tables and supplementary files (Rummagene). Names were converted to human gene symbols, whatever the organism studied; row order is not kept.

Column: 41598_2018_25357_MOESM4_ESM.xlsx-Pathway_database-Unnamed_710
Caption: we queried the induced DE genes in the MSigDB database32. Nine of the top 1**5**  Supplementary table 5
Genes (34): ZNF443 PTAFR TPPP PTEN MAP3K12 PIGY MAP4K2 PSMD5 MUC1 SLC46A1 HFE ITLN1 NOP14 EXT1 HBEGF OXER1 YAF2 PBX3 NOL8 NPLOC4 TMF1 NAP1L4 PIGC PTGFR PCBD2 GJA1 SEMA4F PCDHB11 SMARCC1 PRLHR LARGE1 LDLR SYN3 TARDBP

Column: 41598_2018_25357_MOESM4_ESM.xlsx-Pathway_database-Unnamed_711
Caption: we queried the induced DE genes in the MSigDB database32. Nine of the top 1**5**  Supplementary table 5
Genes (33): TRAK1 SEMA5A EXT2 PTCH1 LAT SYNJ1 MAP3K13 GJA4 PBX4 ITPR1 NARF PTGIR NOP2 LEMD3 PROCR PSMD7 PCGF6 MAPRE1 YBX1 MUC20 HBS1L PIGZ HLA-DRB4 TBP OXT SMARCC2 TMSB4Y PCDHB12 NOLC1 SLC4A1 PTK2B NR4A3 PIGF

Column: 41598_2018_25357_MOESM4_ESM.xlsx-Pathway_database-Unnamed_712
Caption: we queried the induced DE genes in the MSigDB database32. Nine of the top 1**5**  Supplementary table 5
Genes (33): NRG1 PIM1 TRAPPC2 LAX1 EZR PTH PTCH2 MUC4 YBX2 TNF OXTR SERF1B SLC4A11 NASP GJA8 PROM1 NOM1 HLA-DRB5 PCDH1 MAP3K2 TBX10 PDCD4 PSMD8 PIGG LETM1 ITPR2 SYNRG PCDHB13 NOP56 HCAR3 MAPT PTPN1 SMARCD1

Column: 41598_2018_25357_MOESM4_ESM.xlsx-Pathway_database-Unnamed_713
Caption: we queried the induced DE genes in the MSigDB database32. Nine of the top 1**5**  Supplementary table 5
Genes (33): MAP3K3 NSD1 SYT1 P2RY1 HMGCR NHERF4 MUSK TNFRSF1A PTPN2 PCDHB14 GJB1 PRRG1 LBR NOP10 YWHAH TBX19 ITPR3 SERPINF1 HCLS1 NBN SLC4A2 PIM2 PTH1R NOP58 TRAT1 PSME1 SMARCE1 F2R PIGH PTGER1 MARK4 LGR5 PCDH18

Column: 41598_2018_25357_MOESM4_ESM.xlsx-Pathway_database-Unnamed_714
Caption: we queried the induced DE genes in the MSigDB database32. Nine of the top 1**5**  Supplementary table 5
Genes (33): TNFRSF8 PER1 PRRG2 TRERF1 SERPINI1 JAG2 PCDHB15 PIGK PSME2 MARS2 NPAS2 HNRNPM PTH2 HCRTR1 NCBP1 F2RL1 LCT PTGER2 PCDHA1 MYH9 TBX2 P2RY10 YY1 MAP3K6 SYTL1 SLC5A1 SMC1A PIN4 LHCGR PTPN6 GJB2 NOP14 NUAK2

Column: 41598_2018_25357_MOESM4_ESM.xlsx-Pathway_database-Unnamed_715
Caption: we queried the induced DE genes in the MSigDB database32. Nine of the top 1**5**  Supplementary table 5
Genes (33): SMC2 LIFR NCBP2 PCDHA10 PINK1 TNFSF13 SFTPB HCRTR2 TRIM22 PTPRC ZBTB16 FABP4 GJD3 PSEN1 MBTPS1 NOP2 SYTL2 PEX14 MAP3K8 NUBP1 P2RY11 LDLR NPC1 JTB PTGER3 PTH2R PIGO HOMER1 PSME3 TBX21 MYO1A PCDHB16 SLC6A2

Column: 41598_2018_25357_MOESM4_ESM.xlsx-Pathway_database-Unnamed_716
Caption: we queried the induced DE genes in the MSigDB database32. Nine of the top 1**5**  Supplementary table 5
Genes (32): PSEN2 FABP5 NUP205 SLC6A3 KCNA1 MCAT PITRM1 SFTPD HGS TRIM27 PCDHA11 LEMD3 PTHLH NPM1 LILRB1 HPN MYO1C SYTL4 PIGS ZBTB32 MAP3K9 PTGFR TNK2 NOP56 PTBP1 GLE1 PVR P2RY12 PFDN5 SMC4 TBX22 NUCLEOLIN

Column: 41598_2018_25357_MOESM4_ESM.xlsx-Pathway_database-Unnamed_717
Caption: we queried the induced DE genes in the MSigDB database32. Nine of the top 1**5**  Supplementary table 5
Genes (33): NCOA1 LETM1 PTGIR TAMM41 SGCA HINT1 LILRB2 OCLN MAP4K1 P2RY13 GLG1 PGD PTF1A NOP58 ZBTB38 TBX3 SMURF2 PSENEN HPS1 KCNA2 TRIM28 FABP6 PYY PKN1 NCF4 MCF2 SLC6A4 NPM2 TNP1 PCDHA2 PCDHB2 PIGT NECTIN2

Column: 41598_2018_25357_MOESM4_ESM.xlsx-Pathway_database-Unnamed_718
Caption: we queried the induced DE genes in the MSigDB database32. Nine of the top 1**5**  Supplementary table 5
Genes (33): PGLS OGT ZEB1 MCL1 SGCB MAP4K2 FAF1 TP53 GLP1R HIP1 PCDHB3 LGR5 NCKAP1L HRH1 NR3C1 PSMG1 NPAS2 P2RY14 PCDHA3 PTH1R PYCARD NCOA4 KCNA3 TAP2 SLC6A7 LILRB3 TBX5 TRNAU1AP PIGU PTGES3 PKN2 QRFP SNAPC4

Column: 41598_2018_25357_MOESM4_ESM.xlsx-Pathway_database-Unnamed_719
Caption: we queried the induced DE genes in the MSigDB database32. Nine of the top 1**5**  Supplementary table 5
Genes (33): HIPK2 MDH1 TIMCC TP63 PCDHB4 LMAN1 TSC1 PKN3 PHB1 QRFPR HRH2 P2RY2 PUF60 PTH2R NPC1 RAB7A SLC7A10 ZFHX3 GLP2R MAP4K3 PTAFR PCDHA4 TCEAL1 SGCD NR6A1 NCR2 PIGV SNTB1 NCOA6 KCNA4 OLR1 FYRD1 LHCGR

Column: 41598_2018_25357_MOESM4_ESM.xlsx-Pathway_database-Unnamed_720
Caption: we queried the induced DE genes in the MSigDB database32. Nine of the top 1**5**  Supplementary table 5
Genes (32): HRH3 GLRA1 SLC7A2 SNTB2 PCDHA5 PCDHB5 LIFR SGCE PHF12 ARB2A NPM1 OXA1L RAC1 MAP4K4 NRM PLAT KCNA5 TCIRG1 TSC22D3 ELOC PTK7 PTCH1 NCR3 HMGB1 TP73 LMAN2L PIGY ME1 P2RY4 PURA NCOR2 ZBTB14

Column: 41598_2018_25357_MOESM4_ESM.xlsx-Pathway_database-Unnamed_721
Caption: we queried the induced DE genes in the MSigDB database32. Nine of the top 1**5**  Supplementary table 5
Genes (33): PIGZ SLC7A4 P2RY6 RACGAP1 PHF21A ME3 ZFPM2 TPP1 PTPRA TCN1 NCSTN LMTK2 MAP4K5 PLAU SGCG HMOX1 PTCH2 ELOB PCDHA6 TAFA1 HS3ST1 OXSR1 PURB NSL1 SNTG1 RAC2 LILRB1 GML NCR1 NPM2 KCNA6 PCDHB6 TSPYL2

Column: 41598_2018_25357_MOESM4_ESM.xlsx-Pathway_database-Unnamed_722
Caption: we queried the induced DE genes in the MSigDB database32. Nine of the top 1**5**  Supplementary table 5
Genes (33): TPPP TSSK4 PCDHB9 NDC80 P4HB ZHX1 NR3C1 SLC7A5 PTPRB SH3GL1 MAPK12 RAE1 ELOA PLK3 KCNB2 MECR RAMP1 HS3ST2 NECAP2 PCDHA7 NSRP1 PHF5A GNA11 PIM1 PDE10A HNRNPK TLCD3B LNPEP SNTG2 LILRB2 TCN2 PXN PTGER1

Column: 41598_2018_25357_MOESM4_ESM.xlsx-Pathway_database-Unnamed_723
Caption: we queried the induced DE genes in the MSigDB database32. Nine of the top 1**5**  Supplementary table 5
Genes (33): TGFB1 LPAR2 PYCARD SLC7A6 PIAS4 PCDHA8 RAMP2 LILRB3 PTGER2 NEO1 GNA14 SH3GL2 NDUFA13 PLK4 ELOA2 PTPRC MAPK15 SNUPN NSUN2 MEN1 ZHX2 PDE11A PIM2 TRAK1 HS3ST3A1 PABPC4 KCNC1 RAET1E HOMER1 LRATD2 NR6A1 TWIST1 PCNT

Column: 41598_2018_25357_MOESM4_ESM.xlsx-Pathway_database-Unnamed_724
Caption: we queried the induced DE genes in the MSigDB database32. Nine of the top 1**5**  Supplementary table 5
Genes (33): SLC7A7 PYDC1 PADI4 PICK1 LPAR3 TIMM17A PCP4 ZHX3 KCNC3 FANCA METAP1D PCDHAC1 GNA15 NEU3 NRM HOMER2 RAMP3 RAF1 PTPRD SH3GL3 MAPK3 TRAPPC2 TCERG1 PLOD2 PDE1A NUAK2 NEDD8 HS3ST3B1 LMAN1 PIN4 SOD1 PTGER3 TWIST2

Column: 41598_2018_25357_MOESM4_ESM.xlsx-Pathway_database-Unnamed_725
Caption: we queried the induced DE genes in the MSigDB database32. Nine of the top 1**5**  Supplementary table 5
Genes (33): NSL1 HS6ST1 PTPRF PLOD3 PTGFR TIMM17B ZMIZ2 LMAN2L RABGAP1 SPATS2L NUDT21 LPAR4 KCNC4 NEDD9 SLC7A8 PAIP1 UBB NEXN PCDHAC2 TCF12 HOMER3 RANBP2 FANCC TRAT1 PIF1 MAPK4 MFN2 RASGRF1 PINK1 SHC3 PDE1B PCSK9 GNAI1

Column: 41598_2018_25357_MOESM4_ESM.xlsx-Pathway_database-Unnamed_726
Caption: we queried the induced DE genes in the MSigDB database32. Nine of the top 1**5**  Supplementary table 5
Genes (33): NGFR PTPRG RAD50 HPGD ZMYND11 FARP2 PITRM1 PTGIR SLC7A9 NSRP1 PMPCA MINPP1 GNAQ UBE2D1 PIR HSD17B2 ADGRL1 RASGRF2 TIMM23 PAIP2 PCDHB10 PDGFC NUFIP1 NEK1 PDE2A LMTK2 TRERF1 KCND3 TCF15 RAP1A MAPK6 SPCS1 SHH

Column: 41598_2018_25357_MOESM4_ESM.xlsx-Pathway_database-Unnamed_727
Caption: we queried the induced DE genes in the MSigDB database32. Nine of the top 1**5**  Supplementary table 5
Genes (33): HRAS TCF19 PMVK PITX2 NEK11 SHOX PDPN SLC8A1 HSD3B1 SPTB ZNF136 PKN1 MAPK8 FARSA PTH1R GNAS RAP1B NSUN2 TRIM22 LNPEP PDE3A ADGRL2 UBE2N MIPEP RASGRP1 PCDHB11 RAE1 KCNE1 NUMA1 TIMM44 NINJ2 PTPRH PAIP2B

Column: 41598_2018_25357_MOESM4_ESM.xlsx-Pathway_database-Unnamed_728
Caption: we queried the induced DE genes in the MSigDB database32. Nine of the top 1**5**  Supplementary table 5
Genes (33): NEK6 PAK1 TRIM27 PLAGL1 NUAK2 POFUT1 RASGRP2 HSD3B2 FARSB UBE2V1 SRP9 NUP107 RALY MLYCD LPAR2 PDE3B PTPRJ NKG7 ZNF143 PDX1 PKN2 KCNE5 RAP1GAP PTH2R SLCO1A2 GNAZ PCDHB12 SHOX2 TCF25 ADGRL3 MAPKAPK2 TINAGL1 HRH1

Column: 41598_2018_25357_MOESM4_ESM.xlsx-Pathway_database-Unnamed_729
Caption: we queried the induced DE genes in the MSigDB database32. Nine of the top 1**5**  Supplementary table 5
Genes (33): HSP90B1 LPAR3 NUP133 PAK2 GNG4 PDE4B SLCO1B1 NLGN1 FATE1 UBE2V2 PTK7 MOGS NF1 HRH2 MARK1 RANBP2 RGR SRPRA PMF1 KCNE2 POMGNT1 ZNF146 NUDT21 PCDHB13 SHROOM2 LRIT1 RAP1GAP2 TLK1 TCF3 PES1 TRIM28 PKN3 PTPRK

Column: 41598_2018_25357_MOESM4_ESM.xlsx-Pathway_database-Unnamed_730
Caption: we queried the induced DE genes in the MSigDB database32. Nine of the top 1**5**  Supplementary table 5
Genes (33): PTPRM NMBR SSPN UBN1 KCNG2 SLCO1B3 PCDHB14 ZNF148 PTPRA POMT1 MARK2 RAPGEF1 MTARC2 PML NUFIP1 GNRHR FAU PDE4C PLAT RANBP9 NUP153 RGS1 HTR1A HRH3 IRAG2 PAM PF4 TRNAU1AP TCF4 LPAR4 SHROOM4 NF2 TM9SF2

Column: 41598_2018_25357_MOESM4_ESM.xlsx-Pathway_database-Unnamed_731
Caption: we queried the induced DE genes in the MSigDB database32. Nine of the top 1**5**  Supplementary table 5
Genes (33): PLAU NUP160 RANGAP1 PTPRB PDE4D ADGRL1 ZNF157 PMM2 NMUR1 PCDHB15 NFAT5 UBP1 SSX2IP TMED10 MARK4 SLCO2A1 LRP1 HTR1B FBXL2 TCF7 RAPGEF3 RGS11 PAPPA2 KCNG3 PTPRN TSC1 PHGDH MPHOSPH9 NUMA1 GOLGA3 SIAH1 PPARGC1A HTR1A

Column: 41598_2018_25357_MOESM4_ESM.xlsx-Pathway_database-Unnamed_732
Caption: we queried the induced DE genes in the MSigDB database32. Nine of the top 1**5**  Supplementary table 5
Genes (33): TSC22D3 PHLDA3 PMS1 ADGRL2 SLN RBBP5 KCNH1 ZNF174 RAPGEF4 PTPRC NUP107 LRP12 FBXO11 UBTF HTR1D NUP214 PTPRN2 PPEF1 PDE7A PARD3 GOLGA5 RGS12 STAU1 MARS2 PCDHB16 HTR1B NOTCH2 TCF7L2 SIM1 TMX1 MPO PLK3 NFATC2

Column: 41598_2018_25357_MOESM4_ESM.xlsx-Pathway_database-Unnamed_733
Caption: we queried the induced DE genes in the MSigDB database32. Nine of the top 1**5**  Supplementary table 5
Genes (32): PTPRD STRA6 MPV17 RGS17 MAST1 HTR1E HTR1D PTPRO PDE7B ADGRL3 RBM14 KCNH2 NFE2 PARD6B PMS2 PLK4 TNF NUP133 SMAD3 GOLGB1 NUP50 SIM2 UHRF1 PHOX2B TCFL5 RASGRP1 TSPYL2 LRP3 PPEF2 NOTCH3 ZNF177 FBXO5

Column: 41598_2018_25357_MOESM4_ESM.xlsx-Pathway_database-Unnamed_734
Caption: we queried the induced DE genes in the MSigDB database32. Nine of the top 1**5**  Supplementary table 5
Genes (32): LRIT1 KCNH4 HTR1F RELA NUP153 UIMC1 NUP54 PTPRS RGS18 PDE8A MRPL10 PLOD2 STT3A MAST2 HTR1E PRKN LRP5 PCDHB2 ZNF189 SIRT2 NFIA PTPRF GOLIM4 RASGRP2 PPIA SMG1 TEAD4 PHYH TSSK4 FDX1 NOTCH4 TNFSF14

Column: 41598_2018_25357_MOESM4_ESM.xlsx-Pathway_database-Unnamed_735
Caption: we queried the induced DE genes in the MSigDB database32. Nine of the top 1**5**  Supplementary table 5
Genes (33): NFIB PNKP PPIH RGS19 IRAG2 PDE8B NPC1 SIX1 STT3B REPIN1 FDXR TNNT2 SMG5 PTPRG PLOD3 HTR2A TWIST1 GOLM1 MRPL12 PTPRT PCDHB3 PARP1 MATK UPF1 TFAM NUP62 ZNF202 KCNJ1 RASGRP3 PICK1 HTR1F LRP6 NUP160

Column: 41598_2018_25357_MOESM4_ESM.xlsx-Pathway_database-Unnamed_736
Caption: we queried the induced DE genes in the MSigDB database32. Nine of the top 1**5**  Supplementary table 5
Genes (33): MAX STUB1 PNP PTPRU NUP214 PPM1B SIX3 RGS2 FGD1 RFC1 NPFFR2 HTR2A HTR2B SMG6 UTF1 PARP2 NUP88 TNPO1 TWIST2 PDPK1 PTPRH MRPL23 PCDHB4 RBCK1 KCNJ10 GOSR1 NFIL3 ZBTB18 PMPCA TFAP2A LRPAP1 PITPNM1 LRP1

Column: 41598_2018_25357_MOESM4_ESM.xlsx-Pathway_database-Unnamed_737
Caption: we queried the induced DE genes in the MSigDB database32. Nine of the top 1**5**  Supplementary table 5
Genes (33): NUP98 PMVK PTPRJ HTR3A PDYN PITX1 MRPL32 PPM1D SIX6 TOM1 HTR2B NPHS1 RFC2 UBB RGS20 NFKB1 MAZ POLA1 FGD2 PARP3 ZNF24 RBX1 LRP12 KCNJ11 SMG7 PTPRZ1 VDR STX16 NUP50 PCDHB5 TFAP2B LRRC32 GOT2

Column: 41598_2018_25357_MOESM4_ESM.xlsx-Pathway_database-Unnamed_738
Caption: we queried the induced DE genes in the MSigDB database32. Nine of the top 1**5**  Supplementary table 5
Genes (33): FGD4 HTR3B ZNF254 RCHY1 SLIT1 STX5 RFC3 PPM1G PITX2 NPHS2 POFUT1 UBE2D1 PCDHB6 NUTF2 PTPRK PENK POLB HTR4 RGS21 LST1 MBD1 MRPL40 NUP54 PARP4 SNAP23 TOMM20 LRP3 VEZF1 TFAP2C GP1BA NFKB2 KCNJ14 RAMP1

Column: 41598_2018_25357_MOESM4_ESM.xlsx-Pathway_database-Unnamed_739
Caption: we queried the induced DE genes in the MSigDB database32. Nine of the top 1**5**  Supplementary table 5
Genes (33): PF4 NPY1R KCNJ15 GP5 NUP62 REL MRPL41 RFC4 PTPRM SNAP25 RAMP2 PCMT1 PITX3 ZNF263 SUB1 POLD1 NXF3 VHL NFKBIA LRP5 TFAP4 PPM1M PCDHB9 LTB4R POMGNT1 UBE2N FGD5 MCM2 RGS4 HTR5A HTR4 SLIT2 TOMM22

Column: 41598_2018_25357_MOESM4_ESM.xlsx-Pathway_database-Unnamed_740
Caption: we queried the induced DE genes in the MSigDB database32. Nine of the top 1**5**  Supplementary table 5
Genes (33): RFC5 FGD6 MRPL42 PIK3CA TFB2M MCM3 PKD1 PCOLCE PTPRN NUP88 NFS1 RELA TOMM34 RAMP3 LRP6 VPS4B POLD2 SNAP29 PCNP NXT1 POMT1 SLIT3 HTR6 ZNF274 GP6 HTR5A RGS6 UBE2V1 NPY2R KCNJ2 LTB4R2 PPME1 SUDS3

Column: 41598_2018_25357_MOESM4_ESM.xlsx-Pathway_database-Unnamed_741
Caption: we queried the induced DE genes in the MSigDB database32. Nine of the top 1**5**  Supplementary table 5
Genes (33): TFCP2 LRPAP1 POLD4 HTR7 FGF13 SUGT1 PTPRN2 RGS7 OASL RICTOR NPY5R RGS19 NFYA ZNF281 LTC4S MRPL51 MCM3AP GP9 SMN1 PCSK1 HTR6 PCP4 PPARGC1A PPP1CA VPS72 SNAPIN NUP98 RCE1 PKD2 KCNJ3 PIK3CG TONSL UBE2V2

Column: 41598_2018_25357_MOESM4_ESM.xlsx-Pathway_database-Unnamed_742
Caption: we queried the induced DE genes in the MSigDB database32. Nine of the top 1**5**  Supplementary table 5
Genes (32): NUTF2 GPA33 WRNIP1 HUNK TP53 ZNF282 FH PTPRO PCSK2 PIK3R1 UBN1 PCSK9 NFYB RILP RGS8 POLE RDH8 OCRL TFDP1 PPEF1 SNCAIP RICTOR SMAD2 PPP1R17 KCNJ4 PLAC1 LRRC32 MCM5 HTR7 MRPL52 SUMO1 LTK

Column: 41598_2018_25357_MOESM4_ESM.xlsx-Pathway_database-Unnamed_743
Caption: we queried the induced DE genes in the MSigDB database32. Nine of the top 1**5**  Supplementary table 5
Genes (33): SNX1 RGS9 RIPK1 LY6E POLE2 OGDH FHIT MCM7 PTPRS PLCE1 RNF11 SMARCA1 HTRA2 LST1 PPEF2 HUS1 WWP1 MRPL55 GPAA1 NRAP TPR NXF3 PIK3R2 NFYC RGR UBP1 PDCD1 KCNJ5 PCSK5 TGFB1 PPP2CA SUMO3 ZNF345

Column: 41598_2018_25357_MOESM4_ESM.xlsx-Pathway_database-Unnamed_744
Caption: we queried the induced DE genes in the MSigDB database32. Nine of the top 1**5**  Supplementary table 5
Genes (33): PTPRT FHOD1 SMPD1 RHAG OGG1 PPP2CB ZNF35 IAPP PIK3R3 NHEJ1 NRXN1 MRPS10 RHO SUZ12 PLG POLE3 RNH1 TGFB1I1 UBTF MCRS1 LY75 KCNJ6 PPIA XRCC6 HVCN1 SNX2 NXT1 GPC1 RIPK2 PDGFC LTB4R TRAK1 PCSK6

Column: 41598_2018_25357_MOESM4_ESM.xlsx-Pathway_database-Unnamed_745
Caption: we queried the induced DE genes in the MSigDB database32. Nine of the top 1**5**  Supplementary table 5
Genes (33): KCNJ8 LTB4R2 PTPRU RHOA PDPN PLOD1 MDFI SNX3 TGIF1 RIPK3 NRXN3 GPC3 ICA1 UHRF1 SMTN PPIH RHBDL1 POLG FIBP ZNF350 OASL YAF2 TRAM1 MRPS11 CILK1 NHP2 PIK3R5 ROS1 PPP2R1A OIP5 LYVE1 PCSK9 SYK

Column: 41598_2018_25357_MOESM4_ESM.xlsx-Pathway_database-Unnamed_746
Caption: we queried the induced DE genes in the MSigDB database32. Nine of the top 1**5**  Supplementary table 5
Genes (33): SNU13 ICAM1 SNX4 KCNK1 THG1L RHOB YBX2 PPP2R2A LTC4S OCRL RPA1 MRPS12 PDX1 GPC4 UIMC1 SMURF1 PPM1B PDF SYNRG OPA1 MDFIC TRAPPC10 M6PR NTNG1 PIK3R6 FIS1 ZNF354A POLG2 PTPRZ1 PLP1 IFI16 RNASEL RHBG

Column: 41598_2018_25357_MOESM4_ESM.xlsx-Pathway_database-Unnamed_747
Caption: we queried the induced DE genes in the MSigDB database32. Nine of the top 1**5**  Supplementary table 5
Genes (33): SORBS1 FIZ1 RAB26 KCNK3 RNF123 RHCE TRAT1 NTNG2 MADD PPM1D PPP2R3A ORMDL1 THRA RHOC PDIA2 GPC5 PF4 IFI6 UPF1 POLH OGDH MRPS15 LTK PML MDM2 TAF1 SNAI2 ZNF367 PLA2G4A YWHAH NKRF RPA2 ICAM2

Column: 41598_2018_25357_MOESM4_ESM.xlsx-Pathway_database-Unnamed_748
Caption: we queried the induced DE genes in the MSigDB database32. Nine of the top 1**5**  Supplementary table 5
Genes (33): KCNK5 RPA3 NKX2-1 MDM4 SORL1 RAMP1 ZNF396 TRIP6 IFITM1 GPC6 RHOG OSTC THRAP3 PLCB1 POLI MAEA NTRK1 OGG1 UTF1 PMP22 SNCA TAF10 PHGDH PPM1G MRPS16 FKBP2 LY6E YY1 PPP2R3B ICAM3 PDIA5 RHCG RNF125

Column: 41598_2018_25357_MOESM4_ESM.xlsx-Pathway_database-Unnamed_749
Caption: we queried the induced DE genes in the MSigDB database32. Nine of the top 1**5**  Supplementary table 5
Genes (33): RPA4 SNRK ZNF423 LY75 ZBTB16 OXA1L PLCB2 RHD SPACA3 MECP2 MAL PDIA6 POLK PTPA PPM1M MRPS18A GPER1 FKBP4 TIAL1 NKX2-5 TRNT1 TAF11 RAMP2 KCNK6 IFNA2 PNMA1 OIP5 ICAM4 RLN2 RNF135 NTRK2 PHOX2B VDR

Column: 41598_2018_25357_MOESM4_ESM.xlsx-Pathway_database-Unnamed_750
Caption: we queried the induced DE genes in the MSigDB database32. Nine of the top 1**5**  Supplementary table 5
Genes (33): RAMP3 SPTBN2 RHO VEZF1 PDPK1 ZNF45 RPL13A FKBP9 RLN3 ICAM5 IFNAR1 TAF12 MED1 PPP2R5C PAFAH1B1 POSTN OPA1 TRPA1 MAN1A2 PHYH PLCB3 ZBTB32 RNF138 KCNMA1 TMF1 GPNMB SNTG2 MRPS18C PPME1 LYPD3 POLL NLK NTRK3

Column: 41598_2018_25357_MOESM4_ESM.xlsx-Pathway_database-Unnamed_751
Caption: we queried the induced DE genes in the MSigDB database32. Nine of the top 1**5**  Supplementary table 5
Genes (33): MRPS21 CMKLR2 POLQ RPL15 POU1F1 FLG LYVE1 TNF SOCS5 IFNAR2 NLRP5 NTSR1 ZNF593 MED12 ORMDL1 RNF144B TRPC1 ROCK1 PPP4R2 PEPD KCNMB2 VHL SPTBN4 ROBO1 TAF13 ZBTB38 MAN1B1 PPP1CA IFNAR1 PALLD RCE1 PLCB4 PICK1

Column: 41598_2018_25357_MOESM4_ESM.xlsx-Pathway_database-Unnamed_752
Caption: we queried the induced DE genes in the MSigDB database32. Nine of the top 1**5**  Supplementary table 5
Genes (32): PIM1 SOD1 IFNAR2 PPP1R17 ADGRF1 NTSR2 PLEKHG2 POU2F3 IFNB1 MAN1C1 MRPS22 KCNMB3 RNF182 VPS4B ZEB1 ZNF74 FLNA ROM1 NME1 TRPC3 SQSTM1 POLR1C PPP5C RPL27 GATB RDH8 MED13 M6PR TNFRSF1A TAF2 PAM OSTC

Column: 41598_2018_25357_MOESM4_ESM.xlsx-Pathway_database-Unnamed_753
Caption: we queried the induced DE genes in the MSigDB database32. Nine of the top 1**5**  Supplementary table 5
Genes (32): IFNG TNP1 PITPNM1 IFNGR1 ZFHX3 MED14 RPL3L KCNMB4 POU3F3 RGMB MADD SRGN TAF4 VPS72 NUMB PEX13 PARP1 ROCK2 SOX11 MRPS24 TRPC4 PLXNB1 PPP6C PPP2CA MARCO ROR1 FMR1 POLR1E RNF220 ZNF76 OXA1L NMNAT1

Column: 41598_2018_25357_MOESM4_ESM.xlsx-Pathway_database-Unnamed_754
Caption: we queried the induced DE genes in the MSigDB database32. Nine of the top 1**5**  Supplementary table 5
Genes (33): OLR1 PAFAH1B1 ZNHIT3 TAF5 SRI PEX14 TP53 FN1 RRH RPL7A PITX2 WRNIP1 PAX8 KCNN1 POLR2B ZBTB14 TRPC4AP MAS1 ADGRG4 RNF25 PMCH RGR IFNGR1 MAEA NOC4L POU4F1 IFNGR2 MED16 PPP2CB SOX14 MRPS28 PPT1 ROR2

Column: 41598_2018_25357_MOESM4_ESM.xlsx-Pathway_database-Unnamed_755
Caption: we queried the induced DE genes in the MSigDB database32. Nine of the top 1**5**  Supplementary table 5
Genes (32): PPP2R1A PCGF5 NOD2 MBTPS2 IGF2R POU4F2 KCNN3 SRSF10 PITX3 PRDX4 FNTA MAL RNF34 PALLD SOX15 TRPC5 RPL9 MRPS31 TP63 RHAG ADGRF3 ROS1 RXFP1 OPCML POLR2C PNOC IFNGR2 PEX6 WWP1 MED17 ZFPM2 TAF6

Column: 41598_2018_25357_MOESM4_ESM.xlsx-Pathway_database-Unnamed_756
Caption: we queried the induced DE genes in the MSigDB database32. Nine of the top 1**5**  Supplementary table 5
Genes (32): PCGF6 IGSF1 FOXO1 SRSF12 TRPC6 MAN1A2 TAF6L NOL3 OPN1LW PREP ADGRG5 PKD2 POU5F1 MED20 POLR2D MC1R PFDN4 SOX3 RPN1 TP73 XRCC6 ZHX1 KCNN4 PPP2R2A MRPS35 PAM RNF4 IFNK RHBDL1 RXFP2 RRH POMC

Column: 41598_2018_25357_MOESM4_ESM.xlsx-Pathway_database-Unnamed_757
Caption: we queried the induced DE genes in the MSigDB database32. Nine of the top 1**5**  Supplementary table 5
Genes (31): FOXO3 RNF41 MC2R ZHX2 SOX8 IFT57 PARP1 PPP2R3A PREX1 OPN1MW TRPM2 POLR2E SSR1 YAF2 PPBP POU6F1 PCM1 KCNQ1 RPN2 IGSF6 KGD4 ADGRF4 PGC PLAC1 RHBG NOL4 RXFP3 MAN1B1 TAF7 MED21 TRA2A

Column: 41598_2018_25357_MOESM4_ESM.xlsx-Pathway_database-Unnamed_758
Caption: we queried the induced DE genes in the MSigDB database32. Nine of the top 1**5**  Supplementary table 5
Genes (32): KCNQ2 POLR2F SPARC PCNA PRG3 IRAG1 MED23 YBX2 IGF1 RHCE POU6F2 SSR2 CPQ IGSF8 TRA2B PPP2R3B RXFP4 OPN1SW FOXO4 RPP30 ZHX3 TRPM3 RNF6 TAF8 MAN1C1 MC3R RYK PPP1CA PLCE1 PAX8 ADGRF5 NOL6

Column: 41598_2018_25357_MOESM4_ESM.xlsx-Pathway_database-Unnamed_759
Caption: we queried the induced DE genes in the MSigDB database32. Nine of the top 1**5**  Supplementary table 5
Genes (32): SPEG KCNQ3 TAF9 STAB1 NOL8 PCGF5 TRPS1 OPN3 S1PR1 PTPA MSMO1 MC4R RHCG PRKAA1 IL10RB ZMIZ2 TRAK1 RPP38 IGF1R FOXRED1 RPS27A MARCO PPARD RYR1 YWHAH PCSK7 PLG PPP1R1B PGGT1B GPR12 POLR2G MED24

Column: 41598_2018_25357_MOESM4_ESM.xlsx-Pathway_database-Unnamed_760
Caption: we queried the induced DE genes in the MSigDB database32. Nine of the top 1**5**  Supplementary table 5
Genes (31): MAS1 PHB1 PDCD7 RPP40 MSRB2 STAB2 PCGF6 S1PR3 KCNQ5 YY1 TBP PPP1R17 MC5R IGF2 SPG7 ZMYND11 PRKAA2 TRAPPC2 MED26 S1PR2 POLR2H IL11RA NOLC1 PLOD1 FPGS PPP2CA RHD TRPV5 OPRD1 ADGRA1 PPP2R5C

Column: 41598_2018_25357_MOESM4_ESM.xlsx-Pathway_database-Unnamed_761
Caption: we queried the induced DE genes in the MSigDB database32. Nine of the top 1**5**  Supplementary table 5
Genes (32): IGF2R MCHR1 TSC1 PRKACB PCM1 POLR2I MED27 MSRB3 PLP1 SPHK1 PPP2R5D NOM1 PDIA4 RPS11 IL12RB1 S1PR4 OPRK1 S1PR3 KCNS1 RHO RPS6KA1 FPGT MBTPS2 STAP1 ZBTB16 PPP4R2 TGFBR1 ADGRA2 PPP2CB PHEX TRERF1 ZNF136

Column: 41598_2018_25357_MOESM4_ESM.xlsx-Pathway_database-Unnamed_762
Caption: we queried the induced DE genes in the MSigDB database32. Nine of the top 1**5**  Supplementary table 5
Genes (32): IL12RB2 MCTP1 ZBTB32 S1PR4 ZNF143 STARD3 TRIM22 IGFALS SPI1 SCARB2 PDIA5 POLR2J PRKAG1 PHKA2 RPS6KA2 MC1R TGFBR2 ROBO1 PLXNA1 MED30 RPS4X OPRL1 PPP5C NONO KDR ADGRA3 MSTO1 PCNA TSC2 PPP2R1A PPT1 FPR1

Column: 41598_2018_25357_MOESM4_ESM.xlsx-Pathway_database-Unnamed_763
Caption: we queried the induced DE genes in the MSigDB database32. Nine of the top 1**5**  Supplementary table 5
Genes (32): RPS7 IGFBP1 MC2R PLXNA3 MT3 TSPO ZBTB38 SCN2B ADGRG6 NOP10 PRDX1 PPP6C MED4 POLR2K FTCD SPINK5 RPS6KA3 KEL STEAP2 OPRM1 PEX1 ROM1 MCTP2 PPP2R1B PCSK7 S1PR5 IL13RA1 ZNF146 PICALM PRKCB TRIM24 THRAP3

Column: 41598_2018_25357_MOESM4_ESM.xlsx-Pathway_database-Unnamed_764
Caption: we queried the induced DE genes in the MSigDB database32. Nine of the top 1**5**  Supplementary table 5
Genes (32): MTCH1 IL15 RRBP1 ROR1 TIMM10 KIR2DL1 RPS6KA5 STIM1 MC3R OR10J1 PPT1 SPOCK1 MEP1A PRELP POLR2L FURIN PDCD7 MED6 IGFBP4 TTPA PRKCD PICK1 ZNF148 TRIM27 PPP2R5D ADGRG7 SCN4B PEX11A NOP14 PML SAA1 ZEB1

Column: 41598_2018_25357_MOESM4_ESM.xlsx-Pathway_database-Unnamed_765
Caption: we queried the induced DE genes in the MSigDB database32. Nine of the top 1**5**  Supplementary table 5
Genes (32): PPP3CA TRIM28 PDIA4 IGSF1 PEX12 MEP1B UCP1 SCNN1G RRP9 OR1D2 FUT1 TIMM13 SPON2 PRKACG NOP2 PIGA ADGRD1 MED7 ZNF157 IL17RB PMP22 PRKCE MTERF1 KIR2DL3 SCT PRDX4 STIM2 RPS6KB2 MC4R ZFHX3 POLR3C ROR2

Column: 41598_2018_25357_MOESM4_ESM.xlsx-Pathway_database-Unnamed_766
Caption: we queried the induced DE genes in the MSigDB database32. Nine of the top 1**5**  Supplementary table 5
Genes (31): PEX13 PNMA1 SPP2 KIR2DL4 MEIS2 OR1D4 NOP56 ZNF174 STON1 S100A12 MC5R PPP3CB PRKCI ROS1 POLR3G MTHFD1 SCTR UCP2 PRKCG TIMM17A TRIM29 IL1R1 PDIA5 MERTK PREP POFUT3 ZBTB14 RSF1 IGSF6 PIGB GPR135

Column: 41598_2018_25357_MOESM4_ESM.xlsx-Pathway_database-Unnamed_767
Caption: we queried the induced DE genes in the MSigDB database32. Nine of the top 1**5**  Supplementary table 5
Genes (32): NOP58 OR1E2 PEX14 STON2 SPRR1A FUT2 MTHFD2 POMT1 PRL PIGC PRKCH IKBKE TIMM17B SDC1 RUVBL1 IL1RAP MCHR1 TRIP11 ZNF177 S100B UCP3 KIR2DS3 PREX1 MEN1 POLR3H SOS1 MET GPR137B PPP3R1 PEX1 RRH ZFPM2

Column: 41598_2018_25357_MOESM4_ESM.xlsx-Pathway_database-Unnamed_768
Caption: we queried the induced DE genes in the MSigDB database32. Nine of the top 1**5**  Supplementary table 5
Genes (32): PIGF SPRR1B KIR2DS4 OR3A2 STRADA MERTK TIMM23 PEX16 FUT4 PRG3 SAA1 MCTP1 SDCBP PPY MELTF POSTN SOS2 RUVBL2 PEX11A MTIF2 POLR3K IL36R NOSIP IKBKG UHMK1 PRKCI GPR143 ZHX1 PROK2 ZNF189 RTN4RL1 TRIP13

Column: 41598_2018_25357_MOESM4_ESM.xlsx-Pathway_database-Unnamed_769
Caption: we queried the induced DE genes in the MSigDB database32. Nine of the top 1**5**  Supplementary table 5
Genes (31): POU1F1 NOTCH1 METAP1 ADGRD2 POLRMT PIGG MTIF3 FUT5 IL27RA PEX19 PRKCZ ZHX2 KIR3DL2 PROP1 PRKAA1 IL10RB TIMM50 RTN4RL2 SPRY2 SAE1 TRIP4 ZNF202 SST STRADB PEX12 MCTP2 UPF1 MFRP OR52A1 SELL SAP18

Column: 41598_2018_25357_MOESM4_ESM.xlsx-Pathway_database-Unnamed_770
Caption: we queried the induced DE genes in the MSigDB database32. Nine of the top 1**5**  Supplementary table 5
Genes (32): NOTCH2 POU2F3 TRNT1 TIMM8B UPF2 SELP KL RXFP3 PREX1 PROX1 SLC75A1 POP1 MTMR14 MDGA1 GPR15 SRD5A2 SAR1B SAP30 STX12 PEX2 FUT6 METAP1D SSTR1 PRKAA2 ZHX3 ORAI1 PRKD1 PIGH IL12A PEX13 IFNLR1 ZBTB18

Column: 41598_2018_25357_MOESM4_ESM.xlsx-Pathway_database-Unnamed_771
Caption: we queried the induced DE genes in the MSigDB database32. Nine of the top 1**5**  Supplementary table 5
Genes (31): ZNF24 POU3F3 RYK PRKACB PRKACA RO60 SCAF11 PEX3 TIMM9 SSTR2 PEX14 ZMIZ2 STX16 POP4 MGAT1 IFNL1 METAP2 SRGN FUT7 SEC13 PRKD3 MTRF1 NOTCH4 SELPLG GPR17 PIGK OSMR USE1 IL12RB1 MEP1A PRPS1

Column: 41598_2018_25357_MOESM4_ESM.xlsx-Pathway_database-Unnamed_772
Caption: we queried the induced DE genes in the MSigDB database32. Nine of the top 1**5**  Supplementary table 5
Genes (32): RYR1 SSTR3 PIGO NDC1 METTL1 GPR176 MGAT3 SCN2B PRKAG1 IL2RB PRKACB POU4F1 KLRB1 ZMYND11 UXT TRPS1 IL12RB2 FUT9 SEC23A SEMA4F ZNF254 SRI PRKDC NPAS2 PEX16 STX18 PSPN POT1 PHB1 MTRR MEP1B OXTR

Column: 41598_2018_25357_MOESM4_ESM.xlsx-Pathway_database-Unnamed_773
Caption: we queried the induced DE genes in the MSigDB database32. Nine of the top 1**5**  Supplementary table 5
Genes (32): PIGS ZNF136 FXN ZNF263 MIP ST8SIA2 MERTK ACKR5 IL13RA1 IL2RG NPC1 POU1F1 KLRC1 SCN4B SSTR4 MEX3B MTSS1 PHB2 P2RX1 STX1A TSC22D1 SGCB SEC24B TNNC1 VAMP3 PRKCB PRKG1 PEX19 PRKACG PTCH1 POU4F2 S1PR3

Column: 41598_2018_25357_MOESM4_ESM.xlsx-Pathway_database-Unnamed_774
Caption: we queried the induced DE genes in the MSigDB database32. Nine of the top 1**5**  Supplementary table 5
Genes (32): TSC22D3 MGAM SSTR5 SGCE GPR183 S1PR4 POU6F1 SEC24C PTCH2 P2RX3 PEX2 MLANA POU2AF1 ZNF143 MET PRKAR1A PRKCD ST8SIA4 SDCBP IL4R FXR1 MTX2 ZNF274 NPM1 STX5 IL15 PIGT TNNI3 PRKG2 VCP KLRC2 PHF12

Column: 41598_2018_25357_MOESM4_ESM.xlsx-Pathway_database-Unnamed_775
Caption: we queried the induced DE genes in the MSigDB database32. Nine of the top 1**5**  Supplementary table 5
Genes (32): PRKAR1B SCARB2 IL5RA ZNF146 VDAC1 IL15RA NPM2 TTF2 PIGU MELTF ZNF281 GPR19 SGMS2 SEC24D POU2F1 P2RX4 TAAR1 STAB1 MUL1 SDHA PTEN FXR2 PEX3 STX6 POU6F2 PRKX KLRD1 PRKCE MLNR MGAT4A PHF21A TNNT2

Column: 41598_2018_25357_MOESM4_ESM.xlsx-Pathway_database-Unnamed_776
Caption: we queried the induced DE genes in the MSigDB database32. Nine of the top 1**5**  Supplementary table 5
Genes (31): PPARD PTF1A IL6R VDAC2 SIGLEC6 IL17C NR0B1 ZNF148 STAT3 STX7 P2RX5 FYN PRKCG SEC31A PRKAR2A GPR20 MFN2 SDHC SCN2B TWIST1 ZNF282 KLRF1 PHF5A MMD TNP1 MMUT PHB1 PIGV TAAR2 MGAT4B POU2F2

Column: 41598_2018_25357_MOESM4_ESM.xlsx-Pathway_database-Unnamed_777
Caption: we queried the induced DE genes in the MSigDB database32. Nine of the top 1**5**  Supplementary table 5
Genes (32): TAAR5 NR1D1 ZNF157 SCN4B G6PD P2RX6 KLRK1 PHB2 TOMM22 SEC61A1 PRKAR2B SENP2 MGMT GPR21 TWIST2 PPP1R17 MYBPC1 STATH MFRP VDAC3 PIGY IL6ST PRLR ZNF345 PTH PRKCH MME SIGLEC7 STX8 IL17F PI4KA POU2F3

Column: 41598_2018_25357_MOESM4_ESM.xlsx-Pathway_database-Unnamed_778
Caption: we queried the induced DE genes in the MSigDB database32. Nine of the top 1**5**  Supplementary table 5
Genes (32): SIGMAR1 VPS33B TOMM40L NR1D2 IL18R1 PHF12 ZNF174 PTH1R P2RX7 SUN2 MMP14 PRKCI PRKCA PPP2R5D TXNL4A SLC75A1 ZNF35 PIGZ TAAR6 GABARAPL1 KTN1 SCNN1G STMN3 SERP1 MINK1 GPR22 PIF1 SEC61A2 IL9R PRMT1 MYH10 POU4F1

Column: 41598_2018_25357_MOESM4_ESM.xlsx-Pathway_database-Unnamed_779
Caption: we queried the induced DE genes in the MSigDB database32. Nine of the top 1**5**  Supplementary table 5
Genes (32): PPT1 INSR TOP2A IL18RAP MGAT1 GPR25 SEC61B PRKCZ P2RY1 PRMT2 PRKCB VPS45 SYN3 NR1H2 PTHLH GALC SERPINA5 ZNF350 TAAR8 PIM1 MYH9 SIRPB1 PHF21A MMP15 L3MBTL4 SCTR POU4F2 MIPEP PIGA ZNF177 STS U2AF1

Column: 41598_2018_25357_MOESM4_ESM.xlsx-Pathway_database-Unnamed_780
Caption: we queried the induced DE genes in the MSigDB database32. Nine of the top 1**5**  Supplementary table 5
Genes (32): ZNF354A SYNJ1 IL1B UBE2V1 SIT1 VPS4A PIM2 LAMB1 PRMT5 PRDX1 MGAT3 TAC1 NR1H3 PRKCD PRKD1 P2RY11 SEC61G SF1 MYL10 IPO5 GPR3 TPR MRTFB POU5F1 STX2 MMP16 PIGB SDC1 GALK1 ZNF189 PHF5A PTN

Column: 41598_2018_25357_MOESM4_ESM.xlsx-Pathway_database-Unnamed_781
Caption: we queried the induced DE genes in the MSigDB database32. Nine of the top 1**5**  Supplementary table 5
Genes (32): PIN4 PIGC IL33R GALNT4 PRKD3 PTPRC NR2E3 MIP SYNRG PI4KA PRKCE SF3A1 PRELID1 SDCBP VPS4B MYL3 UBN1 POU6F2 MKNK1 ZNF202 TAC3 TPT1 P2RY2 SUFU PRMT7 MMP17 GPR31 ZNF367 SLC10A1 IPO7 SEH1L LAMP1

Column: 41598_2018_25357_MOESM4_ESM.xlsx-Pathway_database-Unnamed_782
Caption: we queried the induced DE genes in the MSigDB database32. Nine of the top 1**5**  Supplementary table 5
Genes (31): TRAF7 PPAN PRKCG NR2F2 SELL SYT1 GALNT15 SLC10A2 SF3A2 P2RY4 MYL5 ITGA1 MMP24 MKNK2 SVIL VTI1A PTPRZ1 MLANA PRKDC PRMT8 PIGF LANCL1 PIF1 UBP1 ZBTB18 IL36R PRELP TACR1 GPR32 PINK1 ZNF396

Column: 41598_2018_25357_MOESM4_ESM.xlsx-Pathway_database-Unnamed_783
Caption: we queried the induced DE genes in the MSigDB database32. Nine of the top 1**5**  Supplementary table 5
Genes (31): IL20 PRKACG PITRM1 ZNF24 SYK PIGA ZNF423 PTS SF3A3 NR3C1 LANCL2 UBTF MLH1 SYTL1 MYL6B ITGA10 PRKCH P2RY6 PPARA PIGK MLNR TACR2 SLC11A1 SELP PRP4K TRAT1 GPR34 PRKG1 SH2B1 VTI1B MPL
